Paper: PMC5638112
Gene lists read by software from the paper's tables and supplementary files (Rummagene). Names were converted to human gene symbols, whatever the organism studied; row order is not kept.

Column: MEC-26-4712-s001.docx-1-Gene
Caption: Generator (Bio‐Rad Laboratories). For primer sequences as well as ddPCR cycling conditions, see Table **S1**  Click here for additional data file
Genes (18): MYT1L, PCGF1, NUGGC, FKBP2, GALNT7, VDAC1, ZNF574, RNF2, SLC17A8, DR1, CYP27C1, RALGAPA1, DMC1, SETD5, RC3H2, MIEF1, GTF2IRD2, TLX1
